Source: Rummagene, which extracts columns of genes from supplementary tables. Genes are given as human symbols even where the study used another organism, and not in the table's order.

Genes (6): PFKM, SLC2A1, MYC, GAPDH, PKM, LDHA
Column: CPR-55-e13191-s003.docx-0-Gene_names
Caption: quantify and normalize the results. The information on the primers is shown in Table **S1**  Table S1  Click here for additional data file

Paper: PMC8891618
